Paper: PMC4067044
Source: Rummagene, which extracts columns of genes from supplementary tables. Genes are given as human symbols even where the study used another organism, and not in the table's order.

Column: vaccines-01-00444.nxml--Chemokine_standard_name
Caption: the name at the time of discovery, and the systematic nomenclature as described in **Table 1**  Chemokine nomenclature, corresponding receptors, and category based on function. Adopted from [6,7]. Chemokines used as adjuvants for vaccines in murine and human studies are highlighted in colorCXCL1CXCL2CXCL3CXCL4CXCL5CXCL6CXCL7CXCL8CXCL9CXCL10CXCL11CXCL12CXCL13CXCL14CXCL16CXCL17XCL1XCL2CX3CL1CCL1CCL2CCL3CCL3L1CCL4CCL5CCL7CCL8CCL11CCL13CCL14CCL15CCL16CCL17CCL18CCL19CCL20CCL21CCL22CCL23CCL24CCL25CCL26CCL27CCL28
Genes (44): CCL1, CCL11, CCL13, CCL14, CCL15, CCL16, CCL17, CCL18, CCL19, CCL2, CCL20, CCL21, CCL22, CCL23, CCL24, CCL25, CCL26, CCL27, CCL28, CCL3, CCL3L1, CCL4, CCL5, CCL7, CCL8, CX3CL1, CXCL1, CXCL10, CXCL11, CXCL12, CXCL13, CXCL14, CXCL16, CXCL17, CXCL2, CXCL3, CXCL5, CXCL6, CXCL8, CXCL9, PF4, PPBP, XCL1, XCL2
